Gene lists read by software from the paper's tables and supplementary files (Rummagene). Names were converted to human gene symbols, whatever the organism studied; row order is not kept.

Genes (1104): ABHD15, ABHD4, ABRACL, ACOT2, ACOT7, ACP3, ACTA2, ACTR1B, ACVRL1, ADAM28, ADAM9, ADAMTS5, ADAMTSL4, ADAR, ADCY7, ADGRA2, ADGRG5, ADNP2, ADPRH, ADSS1, AFF1, AGO2, AGPAT3, AKNA, AKR7A2, ALCAM, ALDH1L2, ALG3, ALOX5AP, ALPK3, ALYREF, AMPD2, ANAPC1, ANKH, ANLN, ANPEP, ANTXR2, ANXA1, ANXA5, AOAH, AP1S2, APAF1, APBB1IP, APCDD1, APLN, APOL1, ARFGEF3, ARHGAP11A, ARHGAP18, ARHGAP25, ARHGAP44, ARHGEF16, ARHGEF18, ARHGEF3, ARHGEF40, ARID2, ARID5B, ARL8A, ARMH1, ARPC5, ARRDC3, ASAH1, ASPM, ASPNAT, ASS1, ASXL2, ATAD2, ATAD5, ATF5, ATP10A, AURKC, AXL, AZU1, B2M, B3GALT6, BANK1, BARX1, BATF3, BCL6, BCL9, BCOR, BDP1, BEND5, BHLHE40, BIK, BIRC6, BLM, BLVRA, BMF, BMP8B, BMS1, BNIP3, BRI3, BRIP1, BST2, BTBD2, BTBD6, BTG1, BTG2, BUB1B, C11orf68, C18orf32, C3, C3orf62, C4orf33, C8orf33, CA2, CACNB3, CAD, CALB2, CAMK1D, CAMSAP1, CAPG, CAPN2, CARS2, CASP4, CBX2, CCDC106, CCDC124, CCDC127, CCDC69, CCDC86, CCDC9B, CCNA1, CCNA2, CCND1, CCNF, CCNH, CCNT1, CCR2, CD109, CD163, CD226, CD244, CD300A, CD36, CD38, CD70, CD82, CD86, CDC20, CDC25A, CDC42EP1, CDC42EP4, CDC45, CDC50A, CDC6, CDCA7, CDH2, CDK12, CDK13, CDK18, CDKN1A, CDKN2A, CDKN2C, CELSR1, CENPS, CENPV, CENPX, CEP162, CERCAM, CES3, CFH, CGNL1, CHI3L1, CHID1, CHLSN, CHMP5, CHST2, CIMAP1B, CIP2A, CKAP4, CKB, CKM, CLSPN, CLUH, CMBL, CMPK2, CMTM6, CMTR1, CMYA5, CNDP2, CNOT12, CNR1, CNRIP1, COL15A1, COL1A2, COL23A1, COL6A1, COL9A2, CPLX1, CPM, CPNE8, CPXM1, CREBZF, CRISPLD1, CRYBG1, CSNK2A2, CSRNP1, CST3, CSTA, CSTF2T, CTBP2, CTCF, CTNNAL1, CTSB, CTSS, CTTNBP2NL, CUL1, CXCL11, CXCR4, CXXC5, CYB5R2, CYB5R4, CYBB, CYBRD1, CYLD, CYTH4, CYTIP, DAAM1, DAB2, DAPP1, DAZL, DCHS1, DDIAS, DDX21, DDX39A, DDX46, DDX60, DDX60L, DECR1, DEF6, DENND1A, DHX33, DHX58, DIPK2A, DIRAS3, DLL1, DLX3, DLX4, DMXL2, DNAAF5, DNASE2, DNER, DOCK6, DPY19L2, DRAP1, DSC2, DTX3L, DTX4, DUS1L, DUSP4, DUSP6, DYNC2H1, EBP, EDA2R, EDEM2, EEF1A1, EEF1A2, EGLN1, EGR1, EIF2AK2, EIF4A2, EIF4A3, EIF5, EIF5A2, EIPR1, ELK4, EMB, EMILIN1, EMP3, ENC1, ENDOD1, ENHO, ENO2, EOMES, EPAS1, EPB41L2, EPB41L3, EPHA3, EPHB4, EPSTI1, ERAP2, ERG, ETS1, EVA1B, EVI2A, EVI2B, EXOC3, FAH, FAM110B, FAM20C, FANCD2, FANCI, FARP2, FASN, FBF1, FBRSL1, FBXO31, FBXO6, FCGR2B, FEM1B, FERMT2, FEZ1, FGD3, FGF11, FGFR1, FGFRL1, FGL2, FGR, FHL3, FIG4, FILIP1L, FIZ1, FKBP10, FKBP4, FLT3, FMNL1, FN1, FOS, FOSL2, FOXM1, FOXP4, FRY, FSCN1, FUCA1, FURIN, FYTTD1, FZD1, FZD6, G0S2, GAA, GAB2, GABARAP, GAL, GALC, GALK1, GALNT12, GAMT, GARS1, GASK1B, GATA2, GBP2, GBP3, GCA, GCLC, GCNA, GCNT1, GDF1, GEMIN5, GGT7, GINS1, GINS4, GJA1, GJC1, GLIPR1, GLRX, GM2A, GMPR, GNG11, GNG4, GNS, GPAT2, GPCPD1, GPNMB, GPR68, GPR84, GPRASP2, GPT2, GPX7, GRIN2D, GRN, GSN, GSPT1, GTF2H3, GTF2IRD1, H1-0, H1-2, H2AZ1, H2BC12, HACD2, HACD4, HAL, HDAC9, HEATR1, HECA, HELZ2, HENMT1, HERC5, HERC6, HERPUD1, HEXB, HINT3, HK2, HLA-A, HLA-C, HLA-E, HLA-F, HLA-G, HLX, HMGCS1, HMOX1, HNRNPAB, HOXA13, HPSE, HSD11B1, HSD17B11, HSPA1A, HSPA6, HSPB6, HTATIP2, IARS2, ICAM3, ID1, ID2, ID3, IER5, IER5L, IFI27, IFI30, IFI35, IFI44, IFI44L, IFI6, IFIH1, IFIT1, IFIT2, IFIT3, IFIT5, IFITM1, IFITM3, IFNGR1, IFNGR2, IFRD1, IGF2BP2, IGFBP3, IGFBP5, IGSF10, IKZF1, IL10RA, IL16, IL17RA, IL7R, IMP4, IPCEF1, IPO11, IPO4, IPO5, IQSEC2, IRF5, IRF7, IRS1, IRS2, ISG15, ISL2, ISLR, ITGA7, ITGB7, ITM2C, ITPR3, JADE2, JAG1, JAG2, JAK2, JMJD4, JUN, JUNB, KAT2B, KATNAL2, KBTBD8, KCNE3, KCNK13, KCNMB1, KCTD12, KDM3A, KDM8, KHDRBS2, KIAA1549, KIF11, KIF14, KIF15, KIF17, KIF1C, KIFC3, KLF10, KLF13, KLF4, KLHL18, KLHL3, KNTC1, KPNA2, KPNB1, KRT18, LAP3, LAPTM4A, LAPTM4B, LAT, LETM1, LGALS1, LGALS3, LGALS3BP, LGALS9, LGALS9C, LIG3, LIMA1, LIMD1, LIN54, LMBR1L, LMF1, LMNA, LMO2, LMO4, LPL, LPO, LPXN, LRBA, LRG1, LRP1, LRP10, LRP5, LRRC59, LRRK2, LSP1, LTBP3, LY6E, LY86, LYL1, LYZ, LZTR1, MAD1L1, MAD2L1, MAFB, MAGEA9, MAGEB2, MANBA, MAP2K1, MAP3K12, MAP4, MBD3, MBOAT7, MCEMP1, MCM6, MDFIC, MDN1, ME3, MEF2C, MELK, MEST, METTL8, MFHAS1, MGMT, MIDEAS, MIMS2, MKI67, MKX, MLST8, MMP1, MMP15, MMP2, MNDA, MOB3A, MOCOS, MOSPD3, MPEG1, MRAS, MRPL21, MRPS34, MRTO4, MS4A6A, MSRB3, MST1, MTCL1, MTCL2, MTMR1, MTMR11, MTSS2, MX1, MYBBP1A, MYBL2, MYD88, MYL9, MYO1B, MYO1G, NAA25, NABP2, NACC2, NAGK, NAPG, NAV3, NBR1, NCAM2, NCAPD3, NCAPG, NCAPG2, NCF2, NCOA7, NCR3LG1, NCS1, NDC1, NDRG1, NDUFA8, NECTIN4, NEFH, NEIL3, NET1, NETO2, NEU1, NEURL1, NEXN, NFE2, NFKBIE, NGFR, NHERF1, NHERF2, NHSL3, NID1, NINJ1, NINJ2, NIPA1, NIPBL, NIPSNAP1, NLE1, NLGN2, NOCT, NOD2, NOLC1, NOM1, NOP14, NPAS1, NPC2, NQO1, NREP, NRN1, NSD1, NUCKS1, NUDC, NUP153, NUSAP1, NXN, OAS1, OASL, OBSL1, ODC1, OLFML3, OPLAH, OPN3, ORAI2, ORC6, OSBPL11, OSMR, OSR2, OSTF1, OSTM1, P2RY2, P4HA1, PA2G4, PALM, PAPSS1, PAQR8, PARD6A, PARP10, PARP12, PARP14, PARP9, PBK, PCDH18, PCDH9, PCOLCE, PCYOX1, PDCD11, PDE1B, PDGFA, PDGFC, PDGFD, PDK1, PDLIM1, PDLIM4, PDYN, PDZRN3, PERP, PEX14, PFAS, PFKFB4, PFN2, PGBD5, PHB2, PHF10, PHF21A, PHGDH, PHLDA1, PIGU, PIK3IP1, PIP4P2, PIWIL4, PLA2G4A, PLAG1, PLAU, PLCG2, PLD4, PLD6, PLEKHA2, PLEKHA5, PLEKHG4, PLEKHO1, PLGRKT, PLIN2, PLK1, PLK2, PLOD1, PLP2, PLPPR3, PLSCR1, PLXDC2, PLXND1, PNMA5, PNN, PNPLA8, POLD4, POLE, POLQ, POLR1B, POLR1E, POLR3G, POLR3GL, POLRMT, POP1, POP7, POPDC1, PPFIA4, PPFIBP1, PPFIBP2, PPIC, PPIH, PPM1E, PPM1M, PPP1R16B, PPP2R3B, PRAM1, PRAME, PRDM8, PREX1, PRL, PRR11, PRTN3, PSAT1, PSMB8, PSMD1, PSME1, PTCD2, PTEN, PTGER2, PTGER4, PTGS2, PTK7, PTMS, PTPRE, PTPRU, PUS7, PYCR3, QSOX1, QSOX2, RAB11FIP1, RAB13, RAB27A, RAB33A, RAB5B, RAB6B, RAB8B, RAI1, RALGAPA2, RAP2B, RASD2, RASGRP2, RBCK1, RBL1, RBM28, RBM3, RBM47, RBM4B, RBM5, RCBTB2, RCC1, RCOR2, RCSD1, RECQL4, RESF1, RET, REXO4, RFC3, RFTN1, RFWD3, RGS16, RGS2, RHBDF1, RHPN2, RIF1, RIGI, RIN2, RIN3, RIOK3, RLF, RNASE1, RNASET2, RNF114, RNF130, RNF145, RNF213, RNH1, ROGDI, ROPN1L, RPP25, RPS27L, RPTOR, RRM1, RRM2, RRM2B, RRP1, RRP1B, RRP7A, RSAD2, RTTN, RUNX3, RXFP1, S100A11, S100A6, S100A8, S100A9, S100P, SACK1H, SAE1, SAMD9, SAMD9L, SAMHD1, SASH1, SATB1, SATB2, SC5D, SCAMP5, SCARB1, SCARB2, SCHIP1, SCPEP1, SDC2, SDCBP, SEC11C, SEMA3A, SERINC2, SERPINB2, SERPINB8, SERPINB9, SERPINF1, SERPINI1, SERTAD1, SF3A3, SFRP2, SFXN2, SGCB, SGMS1, SGSH, SH2B3, SH2D3C, SH3PXD2B, SHFL, SHISA5, SIAE, SIDT1, SIGLEC1, SIL1, SIPA1L3, SKAP2, SLA, SLAIN1, SLC12A3, SLC12A6, SLC16A1, SLC17A9, SLC1A3, SLC20A1, SLC25A24, SLC2A5, SLC35A1, SLC37A2, SLC39A13, SLC39A14, SLC39A4, SLC40A1, SLC41A1, SLC44A4, SLC46A3, SLC66A1, SLC6A6, SLC6A8, SLC7A1, SLC7A2, SLC8A1, SLC9A9, SLFN5, SLIRP, SLPI, SMAD1, SMAD7, SMAP2, SMARCA2, SMARCA4, SNAI3, SNX10, SORD, SP100, SP110, SPARC, SPATA6, SPATS2L, SPINT1, SPIRE1, SPNS3, SPOCK1, SPP1, SPTLC2, SQOR, SQSTM1, SRM, SRPK1, ST14, ST8SIA4, STAB1, STAG3, STAP1, STARD4, STAT1, STAT2, STAT5A, STING1, STK38L, STOML2, STS, STX7, SULF2, SUPV3L1, SYNGR3, SYNJ2, SYS1, TACC3, TAF7, TAGAP, TAL1, TANGO6, TAP1, TASOR2, TBC1D16, TBC1D24, TBC1D30, TBCD, TBL1XR1, TCN1, TCOF1, TCTA, TCTN1, TEAD4, TENT2, TENT5A, TESC, TFAP4, TFDP1, TFEB, TFRC, TGFA, TGFB1I1, TGFBI, TGFBR1, TGFBR2, TGIF1, THBD, THOP1, THRAP3, TICRR, TIFA, TIGAR, TIMP3, TIPARP, TLR2, TLR6, TM7SF2, TMEM167A, TMEM181, TMEM205, TMEM229B, TMEM263, TMEM47, TMEM50B, TMEM65, TMSB4X, TMT1A, TMX4, TNFAIP8, TNFRSF10D, TNFRSF1B, TNFSF10, TNFSF13B, TNIK, TNN, TNPO1, TNPO2, TNS2, TOM1, TOMM40, TOR1B, TOR4A, TP53INP1, TP53INP2, TPCN1, TPM2, TPM4, TPMT, TRAF5, TRAM1, TRAP1, TREM2, TRIB2, TRIM21, TRIM22, TRIM25, TRIM59, TRIM65, TRIM8, TRIM9, TRIO, TRIP13, TRMT1L, TRPM4, TSPAN14, TSR1, TTC28, TUBA4A, TWNK, TYMP, TYROBP, TYSND1, UBA7, UBE2L6, UBE2O, UBL4A, UBN1, UBXN11, UGT8, ULBP2, UNC119B, UNC5B, UNCX, UNK, UPF1, UQCC2, USP13, USP18, USP36, USP38, UTP20, UTP23, VASP, VAT1L, VAV2, VCAN, VKORC1L1, VLDLR, VPS41, VSIG10, WBP1L, WDFY1, WDR27, WDR36, WDR5, WDR91, WNK1, WNT3, XAF1, XPC, XPO4, XRCC2, XYLT1, YARS1, ZBTB2, ZBTB38, ZBTB47, ZBTB7B, ZCCHC2, ZDHHC2, ZEB1, ZFP36, ZFP36L1, ZFP41, ZMIZ1, ZNF274, ZNF282, ZNF324, ZNF385A, ZNF395, ZNF407, ZNF438, ZNF467, ZNF503, ZNF584, ZNF598, ZNF609, ZNF629, ZYX
Column: 13059_2014_406_MOESM5_ESM.xls-Supp_Dataset_1-SUPPLEMENTARY_DATASET_1_AML3_AzaC_SigDiff_1147_Note_to_reviewers_-_view_these_files_as_xls

Genes (1111): ABHD4, ABRACL, ACACA, ACOT2, ACOT7, ACP3, ACTA2, ACTR1B, ACVRL1, ADAM28, ADAM9, ADAMTS5, ADAMTSL4, ADAR, ADCY7, ADGRA2, ADGRG5, ADNP2, ADPRH, ADSS1, AFF1, AGO2, AGPAT3, AKNA, AKR7A2, ALCAM, ALDH1L2, ALG3, ALOX5AP, ALPK3, ALYREF, AMPD2, ANAPC1, ANKH, ANLN, ANPEP, ANTXR2, ANXA1, ANXA5, AOAH, AP1S2, APAF1, APBB1IP, APCDD1, APLN, APOL1, ARFGEF3, ARHGAP11A, ARHGAP18, ARHGAP25, ARHGEF16, ARHGEF18, ARHGEF3, ARID2, ARID5B, ARL8A, ARMH1, ARPC5, ARRDC3, ASAH1, ASPM, ASPNAT, ASS1, ASXL2, ATAD2, ATAD5, ATF5, ATP10A, AURKC, AXL, AZU1, B2M, B3GALT6, BACC1, BANK1, BARX1, BATF3, BCL6, BCL9, BCOR, BDP1, BEND5, BHLHE40, BIK, BIRC6, BLM, BLVRA, BMF, BMP8B, BMS1, BNIP3, BRIP1, BST2, BTBD2, BTBD6, BTG1, BTG2, BUB1B, C11orf68, C18orf32, C3, C3orf62, C4orf33, C8orf33, CA2, CACNB3, CAD, CALB2, CAMK1D, CAMSAP1, CAPG, CAPN2, CARS2, CASP4, CBX2, CCDC106, CCDC124, CCDC127, CCDC69, CCDC86, CCDC9B, CCL5, CCNA1, CCNA2, CCND1, CCNF, CCNH, CCNT1, CCPG1, CCR2, CD109, CD163, CD226, CD244, CD300A, CD36, CD38, CD70, CD82, CD86, CDC20, CDC25A, CDC42EP1, CDC42EP4, CDC45, CDC50A, CDC6, CDCA7, CDH2, CDK12, CDK13, CDK18, CDKN1A, CDKN2A, CDKN2C, CELSR1, CENPV, CEP162, CERCAM, CES1, CES3, CFH, CGNL1, CHI3L1, CHID1, CHLSN, CHMP5, CHST2, CIMAP1B, CIP2A, CKAP4, CKB, CKM, CLEC5A, CLSPN, CMBL, CMPK2, CMTM6, CMTR1, CMYA5, CNDP2, CNOT12, CNR1, CNRIP1, COL15A1, COL1A2, COL23A1, COL6A1, COL9A2, CPLX1, CPM, CPNE8, CPXM1, CREBZF, CRISPLD1, CSNK2A2, CSRNP1, CST3, CSTA, CSTF2T, CTBP2, CTCF, CTNNAL1, CTSB, CTSO, CTSS, CTTNBP2NL, CUL1, CUX1, CXCL11, CXCR4, CXXC5, CYB5R2, CYB5R4, CYBB, CYBRD1, CYLD, CYTH4, CYTIP, DAAM1, DAB2, DAPP1, DAZL, DBNDD2, DCANP1, DCHS1, DDIAS, DDX21, DDX39A, DDX46, DDX60, DDX60L, DECR1, DEF6, DENND1A, DHX33, DHX58, DIPK2A, DIRAS3, DLL1, DLX3, DLX4, DMXL2, DNAAF5, DNASE2, DNER, DOCK6, DPY19L2, DRAP1, DSC2, DTX3L, DTX4, DUS1L, DUSP4, DUSP6, DYNC2H1, EBP, EDA2R, EDEM2, EEF1A1, EEF1A2, EGLN1, EGR1, EIF2AK2, EIF4A2, EIF4A3, EIF5, EIF5A2, EIPR1, ELK4, EMB, EMILIN1, EMP3, ENC1, ENDOD1, ENHO, ENO2, EOMES, EPAS1, EPB41L2, EPB41L3, EPHA3, EPHB4, EPSTI1, ERAP2, ERG, ETS1, ETV5, EVA1B, EVI2A, EVI2B, EXOC3, FAH, FAM110B, FAM20C, FANCD2, FANCI, FARP2, FASN, FBF1, FBRSL1, FBXO31, FBXO6, FCGR2B, FEM1B, FERMT2, FEZ1, FGD3, FGF11, FGFR1, FGFRL1, FGL2, FGR, FHL3, FIG4, FILIP1L, FIZ1, FKBP10, FKBP4, FLT3, FMNL1, FN1, FOS, FOSL2, FOXM1, FOXP4, FRY, FSCN1, FUCA1, FURIN, FYTTD1, FZD1, FZD6, G0S2, GAA, GAB2, GABARAP, GAL, GALC, GALK1, GALNT12, GAMT, GASK1B, GATA2, GBP2, GBP3, GCA, GCLC, GCNA, GCNT1, GDF1, GEMIN5, GGT7, GINS1, GINS4, GJA1, GJC1, GLIPR1, GLRX, GM2A, GMPR, GNG11, GNG4, GNS, GPNMB, GPR68, GPR84, GPRASP2, GPT2, GPX7, GRIN2D, GRN, GSN, GSPT1, GTF2H3, GTF2IRD1, H1-0, H1-2, H2AC19, H2AZ1, H2BC12, H4C14, H4C15, HACD2, HACD4, HAL, HDAC9, HEATR1, HECA, HENMT1, HERC5, HERC6, HERPUD1, HEXB, HINT3, HK2, HLA-A, HLA-C, HLA-E, HLA-F, HLA-G, HLX, HMGCS1, HMOX1, HNRNPAB, HOXA10, HOXA13, HPSE, HSD11B1, HSD17B11, HSPA1A, HSPA6, HSPB6, HTATIP2, IARS2, ICAM3, ID1, ID2, ID3, IER5, IER5L, IFI27, IFI30, IFI35, IFI44, IFI44L, IFI6, IFIH1, IFIT1, IFIT2, IFIT3, IFIT5, IFITM1, IFITM3, IFNGR1, IFNGR2, IFRD1, IGF2BP2, IGFBP3, IGFBP5, IGSF10, IKZF1, IL10RA, IL16, IL17RA, IL7R, IMP4, IPCEF1, IPO11, IPO4, IPO5, IQSEC2, IRF5, IRF7, IRS1, IRS2, ISG15, ISL2, ISLR, ITGA7, ITGB7, ITM2C, ITPR3, JADE2, JAG1, JAG2, JAK2, JMJD4, JUN, JUNB, KAT2B, KATNAL2, KBTBD8, KCNE3, KCNK13, KCNMB1, KCTD12, KDM3A, KDM8, KHDRBS2, KIAA1549, KIF11, KIF14, KIF15, KIF17, KIF1C, KIFC3, KLF10, KLF13, KLF4, KLHL18, KLHL3, KNTC1, KPNA2, KPNB1, LAP3, LAPTM4A, LAPTM4B, LAT, LETM1, LGALS1, LGALS3, LGALS3BP, LGALS9, LGALS9C, LIG3, LILRA2, LIMA1, LIMD1, LIN54, LIX1L, LMBR1L, LMF1, LMNA, LMO2, LMO4, LPL, LPO, LPXN, LRBA, LRG1, LRP1, LRP10, LRP5, LRRC59, LRRK2, LSP1, LTBP3, LY6E, LY86, LYL1, LYZ, LZTR1, MAD1L1, MAD2L1, MAFB, MAGEA9B, MAGEB2, MANBA, MAP2K1, MAP3K12, MAP4, MARCKS, MBD3, MBOAT7, MCEMP1, MCM6, MDFIC, MDN1, ME3, MEF2C, MELK, MEST, METTL8, MEX3A, MFHAS1, MGMT, MIDEAS, MILR1, MIMS2, MKI67, MKX, MLST8, MMP1, MMP12, MMP15, MMP2, MNDA, MOB3A, MOCOS, MOSPD3, MPEG1, MRAS, MRPL21, MRPS34, MRTO4, MS4A6A, MSRB3, MST1, MTCL1, MTCL2, MTMR1, MTMR11, MTSS2, MX1, MYBBP1A, MYBL2, MYD88, MYL9, MYO1B, MYO1G, NAA25, NABP2, NACC2, NAGK, NAIP, NAPG, NAV3, NCAM2, NCAPD3, NCAPG2, NCF2, NCOA4, NCOA7, NCS1, NDC1, NDRG1, NDUFA8, NECTIN4, NEFH, NEIL3, NET1, NETO2, NEU1, NEURL1, NEXN, NFE2, NFKBIE, NGFR, NHERF1, NHERF2, NHSL3, NID1, NINJ1, NINJ2, NIPA1, NIPBL, NIPSNAP1, NLE1, NLGN2, NME4, NOCT, NOD2, NOL7, NOLC1, NOM1, NOP14, NPAS1, NPC2, NQO1, NREP, NRN1, NSD1, NUCKS1, NUDC, NUP153, NUSAP1, NXN, OAS1, OASL, OBSL1, ODC1, OLFML3, OPLAH, OPN3, ORAI2, ORC6, OSBPL11, OSMR, OSR2, OSTF1, OSTM1, P2RY2, P4HA1, PALM, PAPSS1, PAQR8, PARD6A, PARP10, PARP12, PARP14, PARP9, PBK, PCDH18, PCDH9, PCGF2, PCOLCE, PCYOX1, PDCD11, PDE1B, PDGFA, PDGFC, PDGFD, PDK1, PDLIM1, PDLIM4, PDYN, PDZRN3, PERP, PEX14, PFAS, PFKFB4, PFN2, PGBD5, PHB2, PHF10, PHF21A, PHGDH, PHLDA1, PIGU, PIK3IP1, PIP4P2, PIWIL4, PLA2G4A, PLAG1, PLAU, PLCG2, PLD4, PLD6, PLEKHA2, PLEKHA5, PLEKHG4, PLEKHO1, PLGRKT, PLIN2, PLK1, PLK2, PLOD1, PLP2, PLSCR1, PLXDC2, PLXND1, PNMA5, PNN, PNPLA8, POLD4, POLE, POLQ, POLR1B, POLR1E, POLR3G, POLR3GL, POLRMT, POP1, POP7, POPDC1, PPFIA4, PPFIBP1, PPFIBP2, PPIC, PPIH, PPM1E, PPM1M, PPP1R16B, PPP2R3B, PRAM1, PRAME, PRDM8, PREX1, PRKDC, PRL, PRR11, PRTN3, PSAT1, PSMB8, PSMB9, PSMD1, PSME1, PTCD2, PTEN, PTGER2, PTGER4, PTGS2, PTK7, PTMS, PTPRE, PTPRU, PUS7, PYCR3, QSOX1, QSOX2, RAB11FIP1, RAB13, RAB27A, RAB33A, RAB5B, RAB6B, RAB8B, RAI1, RALGAPA2, RAP2B, RASD2, RASGRP2, RBCK1, RBL1, RBM28, RBM3, RBM47, RBM4B, RBM5, RCBTB2, RCC1, RCOR2, RCSD1, RECQL4, RESF1, RET, REXO4, RFC3, RFTN1, RFWD3, RGS16, RGS2, RHBDF1, RHPN2, RIF1, RIGI, RIN2, RIN3, RIOK3, RLF, RNASE1, RNASET2, RNF114, RNF130, RNF145, RNF213, RNH1, ROGDI, ROPN1L, RPP25, RPS27L, RRM1, RRM2, RRM2B, RRP1, RRP1B, RSAD2, RTTN, RUNX3, RXFP1, S100A11, S100A6, S100A8, S100A9, S100P, SACK1H, SAE1, SAMD9, SAMD9L, SAMHD1, SASH1, SATB1, SATB2, SC5D, SCAMP5, SCARB1, SCARB2, SCHIP1, SCPEP1, SDC2, SDCBP, SEC11C, SEMA3A, SERINC2, SERPINB2, SERPINB8, SERPINB9, SERPINF1, SERPINI1, SERTAD1, SF3A3, SFRP2, SFXN2, SGCB, SGMS1, SGSH, SH2B3, SH2D3C, SH3PXD2B, SHFL, SHISA5, SIAE, SIDT1, SIGLEC1, SIL1, SIPA1L3, SKAP2, SLA, SLAIN1, SLC12A3, SLC12A6, SLC16A1, SLC17A9, SLC1A3, SLC20A1, SLC25A24, SLC2A5, SLC35A1, SLC37A2, SLC39A13, SLC39A14, SLC39A4, SLC40A1, SLC41A1, SLC44A4, SLC46A3, SLC66A1, SLC6A6, SLC6A8, SLC7A1, SLC7A2, SLC8A1, SLC9A9, SLFN5, SLIRP, SLPI, SMAD1, SMAD7, SMAP2, SMARCA2, SMARCA4, SNAI3, SNX10, SORD, SP100, SP110, SPARC, SPATA6, SPINT1, SPIRE1, SPNS3, SPOCK1, SPP1, SPTLC2, SQOR, SQSTM1, SRM, SRPK1, ST14, ST8SIA4, STAB1, STAG3, STAP1, STARD4, STAT1, STAT2, STAT5A, STING1, STK38L, STOML2, STS, STX7, SULF2, SUPV3L1, SYNGR3, SYNJ2, TACC3, TAF7, TAGAP, TAL1, TANGO6, TAP1, TASOR2, TBC1D16, TBC1D24, TBC1D30, TBCD, TBL1XR1, TCN1, TCOF1, TCTA, TCTN1, TEAD4, TENT2, TENT5A, TESC, TFAP4, TFDP1, TFEB, TFRC, TGFA, TGFB1I1, TGFBI, TGFBR1, TGFBR2, THBD, THOP1, THRAP3, TICRR, TIFA, TIGAR, TIMP3, TIPARP, TLR2, TLR6, TLR9, TM7SF2, TMEM167A, TMEM181, TMEM205, TMEM229B, TMEM263, TMEM47, TMEM50B, TMEM65, TMSB4X, TMT1A, TMX4, TNF, TNFAIP8, TNFRSF10D, TNFRSF1B, TNFSF10, TNFSF13B, TNIK, TNN, TNPO1, TNPO2, TNS2, TOM1, TOMM40, TOR1B, TOR4A, TP53INP1, TP53INP2, TPCN1, TPM2, TPM4, TPMT, TRAF5, TRAM1, TRAP1, TREM2, TRIB2, TRIM21, TRIM22, TRIM25, TRIM59, TRIM65, TRIM8, TRIM9, TRIO, TRIP13, TRMT1L, TRPM4, TSPAN14, TSR1, TTC28, TUBA4A, TWNK, TXNIP, TYMP, TYROBP, TYSND1, UBA7, UBE2L6, UBE2O, UBL4A, UBN1, UBXN11, UGT8, ULBP2, UNC119B, UNC5B, UNCX, UNK, UPF1, UQCC2, USP13, USP18, USP36, USP38, UTP20, UTP23, VASP, VAT1L, VAV2, VCAN, VKORC1L1, VLDLR, VPS41, WBP1L, WDFY1, WDR27, WDR36, WDR5, WDR91, WNK1, WNT3, XAF1, XPC, XPO4, XRCC2, XYLT1, YARS1, ZBTB2, ZBTB38, ZBTB47, ZBTB7B, ZCCHC2, ZDHHC2, ZEB1, ZFP36, ZFP36L1, ZFP41, ZMIZ1, ZNF274, ZNF282, ZNF324, ZNF324B, ZNF385A, ZNF395, ZNF407, ZNF438, ZNF467, ZNF503, ZNF598, ZNF609, ZNF629, ZYX
Column: 13059_2014_406_MOESM5_ESM.xls-Supp_Dataset_1-Unnamed_1

Genes (20): APOC4, CALB2, CKM, COL1A2, DAZL, DNASE2, EPSTI1, GCNA, H1-0, HSPB6, IGFBP5, MAGEA9B, MMP1, MPEG1, MSRB3, PNMA5, PRAME, SMAD1, SPARC, STAB1
Column: 13059_2014_406_MOESM5_ESM.xls-Supp_Dataset_2-SUPPLEMENTARY_DATASET_2

Genes (238): ACP3, ACVRL1, ADAMTS5, ADCY7, ADGRG5, ADPRH, ALOX5AP, ALPK3, ANPEP, ANXA1, AOAH, APOL1, ARHGEF3, ARMH1, ATP10A, AXL, BARX1, BCL9, BCOR, BEND5, BLVRA, BMF, C3, C3orf62, CACNB3, CALB2, CAPG, CAPN2, CCDC9B, CD163, CD300A, CD86, CDH2, CFH, CHI3L1, CKB, CKM, CNRIP1, COL1A2, CPXM1, CSRNP1, CSTF2T, CUL1, CXCL11, CYB5R2, CYTH4, DAB2, DAPP1, DEF6, DHX58, DIRAS3, DLX3, DNASE2, DNER, DSC2, DTX3L, EBP, EEF1A2, EGLN1, ENHO, ENO2, EPSTI1, ETS1, EVA1B, EXOC3, FAM110B, FGD3, FGFR1, FGR, FILIP1L, FKBP10, FSCN1, FURIN, FZD6, GALNT12, GASK1B, GATA2, GBP2, GCLC, GGT7, GJA1, GNG11, GPNMB, GPR84, GPRASP2, GPX7, GSN, H1-0, HAL, HELZ2, HK2, HLA-A, HLA-C, HLA-F, HLA-G, HMOX1, HSPA1A, HSPA6, HSPB6, ICAM3, ID2, IFI27, IFI35, IFI44, IFI44L, IFITM1, IFITM3, IGFBP3, IGFBP5, IL16, IQSEC2, IRS1, ISG15, ITGB7, ITM2C, ITPR3, KCNE3, KLHL3, KRT18, LGALS3BP, LGALS9, LIMA1, LIMD1, LPO, LRG1, LRP1, LSP1, LTBP3, LY86, LYZ, MAFB, MAGEB2, MDFIC, MEST, MMP1, MX1, MYL9, MYO1B, NCAM2, NCF2, NGFR, NHSL3, NOD2, OAS1, OASL, OPLAH, OSMR, PARD6A, PARP10, PARP12, PCDH18, PCOLCE, PDE1B, PDGFA, PDLIM4, PIK3IP1, PIWIL4, PLAU, PLD4, PLEKHG4, PLEKHO1, PLOD1, PLXDC2, PNMA5, POLD4, PPFIA4, PPM1M, PPP1R16B, PRAM1, PRAME, PRDM8, PSME1, PTK7, RAB13, RAB33A, RCBTB2, RNASE1, RSAD2, S100A8, S100A9, S100P, SAMD9, SASH1, SCAMP5, SERINC2, SERPINB2, SERPINB8, SERPINF1, SH2D3C, SHFL, SHISA5, SIAE, SLA, SLC12A3, SLC39A4, SLC44A4, SLC66A1, SLC8A1, SLC9A9, SLFN5, SLPI, SNX10, SPINT1, SPOCK1, SPP1, ST14, STAG3, STAP1, STAT5A, STS, TAF7, TBC1D30, TCN1, TFEB, TGFB1I1, TGFBI, TGFBR2, TGIF1, TLR2, TLR6, TMEM47, TNFAIP8, TNN, TPM2, TPM4, TRIM21, TRIM59, TRIM9, TYMP, TYROBP, UBA7, UGT8, USP18, VAT1L, WBP1L, ZBTB38, ZNF274, ZNF385A
Column: 13059_2014_406_MOESM5_ESM.xls-Supp_Dataset_3-SUPPLEMENTARY_DATASET_3_AML3_AzaC_WIMSi_246

Genes (239): ACP3, ACVRL1, ADAMTS5, ADCY7, ADGRG5, ADPRH, ALOX5AP, ALPK3, ANPEP, ANXA1, AOAH, APOL1, ARHGEF3, ARMH1, ATP10A, AXL, BARX1, BCL9, BCOR, BEND5, BLVRA, BMF, C3, C3orf62, CACNB3, CALB2, CAPG, CAPN2, CCDC9B, CD163, CD300A, CD86, CDH2, CFH, CHI3L1, CKB, CKM, CLEC5A, CNRIP1, COL1A2, CPXM1, CSRNP1, CSTF2T, CTSO, CUL1, CXCL11, CYB5R2, CYTH4, DAB2, DAPP1, DCANP1, DEF6, DHX58, DIRAS3, DLX3, DNASE2, DNER, DSC2, DTX3L, EBP, EEF1A2, EGLN1, ENHO, ENO2, EPSTI1, ETS1, EVA1B, EXOC3, FAM110B, FGD3, FGFR1, FGR, FILIP1L, FKBP10, FSCN1, FURIN, FZD6, GALNT12, GASK1B, GATA2, GBP2, GCLC, GGT7, GJA1, GNG11, GPNMB, GPR84, GPRASP2, GPX7, GSN, H1-0, HAL, HK2, HLA-A, HLA-C, HLA-F, HLA-G, HMOX1, HSPA1A, HSPA6, HSPB6, ICAM3, ID2, IFI27, IFI35, IFI44, IFI44L, IFITM1, IFITM3, IGFBP3, IGFBP5, IL16, IQSEC2, IRS1, ISG15, ITGB7, ITM2C, ITPR3, KCNE3, KLHL3, LGALS3BP, LGALS9, LIMA1, LIMD1, LPO, LRG1, LRP1, LSP1, LTBP3, LY86, LYZ, MAFB, MAGEB2, MDFIC, MEST, MMP1, MMP12, MX1, MYL9, MYO1B, NCAM2, NCF2, NGFR, NHSL3, NOD2, OAS1, OASL, OPLAH, OSMR, PARD6A, PARP10, PARP12, PCDH18, PCOLCE, PDE1B, PDGFA, PDLIM4, PIK3IP1, PIWIL4, PLAU, PLD4, PLEKHG4, PLEKHO1, PLOD1, PLXDC2, PNMA5, POLD4, PPFIA4, PPM1M, PPP1R16B, PRAM1, PRAME, PRDM8, PSME1, PTK7, RAB13, RAB33A, RCBTB2, RNASE1, RSAD2, S100A8, S100A9, S100P, SAMD9, SASH1, SCAMP5, SERINC2, SERPINB2, SERPINB8, SERPINF1, SH2D3C, SHFL, SHISA5, SIAE, SLA, SLC12A3, SLC39A4, SLC44A4, SLC66A1, SLC8A1, SLC9A9, SLFN5, SLPI, SNX10, SPINT1, SPOCK1, SPP1, ST14, STAG3, STAP1, STAT5A, STS, TAF7, TBC1D30, TCN1, TFEB, TGFB1I1, TGFBI, TGFBR2, TLR2, TLR6, TMEM47, TNFAIP8, TNN, TPM2, TPM4, TRIM21, TRIM59, TRIM9, TYMP, TYROBP, UBA7, UGT8, USP18, VAT1L, WBP1L, ZBTB38, ZNF274, ZNF385A
Column: 13059_2014_406_MOESM5_ESM.xls-Supp_Dataset_3-Unnamed_1

Paper: PMC4165364 (part 1 of 2)
